Paper: PMC9036134 (part 14 of 32)
Gene lists read by software from the paper's tables and supplementary files (Rummagene). Names were converted to human gene symbols, whatever the organism studied; row order is not kept.

Column: mmc6.xlsx-TableS5-Unnamed_182
Caption: with increased granularity. We performed MEGENA on the transcriptomic data corresponding to each sex (**Tables S5**)  Table S5. Female ferrets: MEGENA network module composition, related to Figure 4
Genes (20): ADD1, AMPD2, ARAP1, BBS10, FCHSD1, GAK, GALNT10, GUCD1, MAP3K3, NPLOC4, OBI1, PHAX, RPS6KA1, RTCA, SGPL1, SNAPC1, STAT6, TECPR2, TFB2M, YEATS4

Column: mmc6.xlsx-TableS5-Unnamed_183
Caption: with increased granularity. We performed MEGENA on the transcriptomic data corresponding to each sex (**Tables S5**)  Table S5. Female ferrets: MEGENA network module composition, related to Figure 4
Genes (40): ATE1, BCL2A1, COPS7B, CYBA, DHX34, FUT8, HACD3, HS3ST6, IFT54, INTS10, MAFB, METRNL, MTNAP1, NFIL3, NUP58, P2RY2, PDE4DIP, PEX26, PLEKHH3, PTTG1IP, PUM1, RNF135, RP9, RXRA, SEMA4B, SLC16A3, SLC39A6, TCIRG1, TIMP2, TMEM52B, TRADD, UNC93B1, USP39, VPS37C, ZC3H14, ZFP1, ZKSCAN4, ZNF397, ZNF45, ZNF516

Column: mmc6.xlsx-TableS5-Unnamed_184
Caption: with increased granularity. We performed MEGENA on the transcriptomic data corresponding to each sex (**Tables S5**)  Table S5. Female ferrets: MEGENA network module composition, related to Figure 4
Genes (14): ARHGAP42, CARD19, DROSHA, GSAP, KIAA0586, PLIN3, SIRT6, SLC25A13, SPI1, ST6GALNAC4, TMEM11, TMEM127, TMEM237, UNC119

Column: mmc6.xlsx-TableS5-Unnamed_185
Caption: with increased granularity. We performed MEGENA on the transcriptomic data corresponding to each sex (**Tables S5**)  Table S5. Female ferrets: MEGENA network module composition, related to Figure 4
Genes (46): ACSL3, AQP9, ARG2, C6orf136, CCPG1, CERS2, CYTIP, DDA1, DXO, EFCAB14, EIF3A, FAM219A, GADD45A, GPR153, IL18R1, IL18RAP, IL36G, INPP5B, INSL6, KBTBD12, KIRREL1, LRRK2, MFAP3L, MRPS25, NR2E1, P2RY13, PDK3, PLD1, PRKAG2, RAB2A, RASSF3, RCBTB2, RMDN3, RSL1D1, SGMS1, SOD2, SPEG, STEAP4, STK38L, TAF3, TFCP2, TOM1L1, UBIAD1, WDCP, ZCWPW1, ZNF362

Column: mmc6.xlsx-TableS5-Unnamed_186
Caption: with increased granularity. We performed MEGENA on the transcriptomic data corresponding to each sex (**Tables S5**)  Table S5. Female ferrets: MEGENA network module composition, related to Figure 4
Genes (33): BCDIN3D, CABCOCO1, CBR4, CCNJL, CENPW, CKB, CPNE2, DUSP1, ENOX2, ERGIC1, FAM47E-STBD1, FAM78B, GRINA, IL18, KLHL2, LDAF1, LIN52, LPIN1, LRRN2, MMP27, ORAI2, OSCAR, PAQR7, PM20D1, PROK2, RDH10, RUFY4, S100A2, SHROOM3, TIMM21, TMEM119, TMEM44, TMEM79

Column: mmc6.xlsx-TableS5-Unnamed_187
Caption: with increased granularity. We performed MEGENA on the transcriptomic data corresponding to each sex (**Tables S5**)  Table S5. Female ferrets: MEGENA network module composition, related to Figure 4
Genes (20): ADIPOR1, ANGEL1, AP2B1, BUD31, COG7, CREBL2, DAZAP2, DNAJC6, EIF1, IGF2BP2, MYCT1, PDE3A, PSD3, PSME4, RB1, SRI, THEM4, TMEM218, UBE2H, WDR26

Column: mmc6.xlsx-TableS5-Unnamed_188
Caption: with increased granularity. We performed MEGENA on the transcriptomic data corresponding to each sex (**Tables S5**)  Table S5. Female ferrets: MEGENA network module composition, related to Figure 4
Genes (15): ANAPC15, AS3MT, HEATR1, HEATR6, LAMTOR4, LST1, PRDX5, PRELID1, PTPDC1, TADA1, TMEM165, TSPAN31, TYROBP, YEATS2, ZNF827

Column: mmc6.xlsx-TableS5-Unnamed_189
Caption: with increased granularity. We performed MEGENA on the transcriptomic data corresponding to each sex (**Tables S5**)  Table S5. Female ferrets: MEGENA network module composition, related to Figure 4
Genes (16): BAX, CHMP2A, CIB1, CLIC1, DDHD1, DNTTIP1, MYL12B, RIC8B, RTF2, SNF8, STARD4, STRADA, SUSD3, TAX1BP1, THOC7, ZFP64

Column: mmc6.xlsx-TableS5-Unnamed_190
Caption: with increased granularity. We performed MEGENA on the transcriptomic data corresponding to each sex (**Tables S5**)  Table S5. Female ferrets: MEGENA network module composition, related to Figure 4
Genes (46): ABHD5, ACAA2, ADA, AIMP2, ALG3, ALOX5AP, ANKRD34C, ANO10, BDH1, BMX, CCR9, CD177, CDC37L1, CEBPE, CFAP74, CKAP4, CP, CPNE3, CSTA, CTSG, CUEDC1, DNAJC4, FAAP24, GPR137C, LONP2, MMP9, MPO, NCF4, NUP43, PGLYRP1, PGM2, PNKP, PYGL, QPCT, RGS13, ROGDI, S100A12, SDR42E1, SEPTIN5, SERPINB1, SLC22A13, SLC39A11, TLR5, TMEM255A, TPMT, TSNAXIP1

Column: mmc6.xlsx-TableS5-Unnamed_191
Caption: with increased granularity. We performed MEGENA on the transcriptomic data corresponding to each sex (**Tables S5**)  Table S5. Female ferrets: MEGENA network module composition, related to Figure 4
Genes (18): ABCA13, ATP10B, ATP9A, DMRTC2, ERG, GYS1, KLF5, LYPD4, MMP8, MYH10, NHSL2, OMA1, PFKFB4, PIGV, SPR, TMEM45B, TP53INP2, VPS37B

Column: mmc6.xlsx-TableS5-Unnamed_192
Caption: with increased granularity. We performed MEGENA on the transcriptomic data corresponding to each sex (**Tables S5**)  Table S5. Female ferrets: MEGENA network module composition, related to Figure 4
Genes (21): ALOX5, AVEN, C3, CAMP, CTDSPL, CTTNBP2, DACH1, EPX, GFOD2, GPI, KLHL13, LRIG1, NIN, NUP93, PADI4, PHACTR3, PPARG, PRG2, PROM2, RFLNB, TESK2

Column: mmc6.xlsx-TableS5-Unnamed_193
Caption: with increased granularity. We performed MEGENA on the transcriptomic data corresponding to each sex (**Tables S5**)  Table S5. Female ferrets: MEGENA network module composition, related to Figure 4
Genes (20): ABCC10, C15orf61, COX11, DHDDS, DIP2A, DNM2, FLOT2, GAR1, GPN3, GPR108, KIF13B, MEAK7, MYO18A, NDST3, NDUFS2, RETREG2, RRH, TPRA1, TRMT10C, VPS53

Column: mmc6.xlsx-TableS5-Unnamed_194
Caption: with increased granularity. We performed MEGENA on the transcriptomic data corresponding to each sex (**Tables S5**)  Table S5. Female ferrets: MEGENA network module composition, related to Figure 4
Genes (21): AHNAK, AK3, ATRN, BOC, C1orf50, CCL24, CENPI, CHIT1, CPLANE1, CTNND1, ENPP2, LIPG, MYO5A, NPC1, PAM, PGCKA1, PTGFRN, SLC16A14, TNS2, TPPP3, VAT1

Column: mmc6.xlsx-TableS5-Unnamed_195
Caption: with increased granularity. We performed MEGENA on the transcriptomic data corresponding to each sex (**Tables S5**)  Table S5. Female ferrets: MEGENA network module composition, related to Figure 4
Genes (41): ABTB3, ADGRE3, ALS2CL, ARSG, ASPH, BIN2, CD300LB, DEF8, FAM20A, FBXW2, FXN, GGT5, IL1B, ITGAD, KAZN, KCNC4, LAMB1, MAPK13, MPZL3, NAF1, NET1, NOTCH4, OAZ2, PKN3, PLAUR, RABGEF1, RELL2, RNF149, SERPINA1, SLC8B1, SPATA2, TBC1D8, TBXAS1, TMEM86A, TPCN2, TREM1, VPS26B, VSTM1, ZDHHC18, ZNF414, ZZZ3

Column: mmc6.xlsx-TableS5-Unnamed_196
Caption: with increased granularity. We performed MEGENA on the transcriptomic data corresponding to each sex (**Tables S5**)  Table S5. Female ferrets: MEGENA network module composition, related to Figure 4
Genes (30): AIRE, B4GALNT2, BCAR1, CHPF2, CREB3L4, DPP7, FCSK, FXYD5, HSPA4L, IKBKB, MAT2A, MTREX, NRBP2, OTOF, PALLD, PDK2, PPP1R15A, PRICKLE3, RAB24, RNF141, ST3GAL4, STRA8, STX4, SYNCRIP, TRPT1, TTC16, TTC3, TVP23B, UNC13D, ZBED8

Column: mmc6.xlsx-TableS5-Unnamed_197
Caption: with increased granularity. We performed MEGENA on the transcriptomic data corresponding to each sex (**Tables S5**)  Table S5. Female ferrets: MEGENA network module composition, related to Figure 4
Genes (13): ANTXR2, B4GALT1, CAPN1, GRK6, KIAA0513, MAGEF1, MAP9, MRPL19, MRPS31, NTNG2, RAPGEF2, SLCO3A1, TSLIG3A

Column: mmc6.xlsx-TableS5-Unnamed_198
Caption: with increased granularity. We performed MEGENA on the transcriptomic data corresponding to each sex (**Tables S5**)  Table S5. Female ferrets: MEGENA network module composition, related to Figure 4
Genes (82): AGGF1, AKAP11, ALKBH4, AP1S1, ARHGAP5, ATR, BRMS1L, CAPRIN2, CASD1, CCDC73, CDC27, CEP290, CEP295, CHIC1, CIAPIN1, CLOCK, CORO1B, CYB5R3, DDOST, DHX15, DHX36, DMTF1, DNAH9, EMC8, GGA1, GPR137, GPS1, HDGF, HEXIM2, INTS2, ITGB1BP2, LATS1, LINS1, LRR1, LRRC40, MAPK8, MDH2, MLF2, MTCH1, MVB12A, NEDD1, NIPAL3, ODF2L, PGLS, PIAS2, PRP4K, RAD17, RAD51C, RESF1, RNF121, RO60, RPS6KB1, SCAI, SENP5, SETD7, SFPQ, SHPRH, SIRT1, SIX5, SLC25A36, SLC35A1, SLC35E4, SMAD5, SOCS4, SPDL1, TAF2, TCAIM, TEFM, TMTC3, TUT4, U2SURP, USP1, WDR47, YTHDC2, ZBTB41, ZDHHC17, ZNF451, ZNF484, ZNF518A, ZNF638, ZNF644, ZNF699

Column: mmc6.xlsx-TableS5-Unnamed_199
Caption: with increased granularity. We performed MEGENA on the transcriptomic data corresponding to each sex (**Tables S5**)  Table S5. Female ferrets: MEGENA network module composition, related to Figure 4
Genes (15): BCLAF3, CCDC117, F10, FKBP4, FLNC, HMGXB4, IFI6, KCTD17, PGLYRP2, PGM5, POLD3, STIP1, SULF1, TCP1, YWHAB

Column: mmc6.xlsx-TableS5-Unnamed_201
Caption: with increased granularity. We performed MEGENA on the transcriptomic data corresponding to each sex (**Tables S5**)  Table S5. Female ferrets: MEGENA network module composition, related to Figure 4
Genes (14): ARMC1, ATG16L2, ATPSCKMT, DYNLL2, EIF4G2, EPC1, EPHX1, FAM13B, ITGA7, KLHDC4, MINK1, PGGHG, PHKA2, SHKBP1

Column: mmc6.xlsx-TableS5-Unnamed_202
Caption: with increased granularity. We performed MEGENA on the transcriptomic data corresponding to each sex (**Tables S5**)  Table S5. Female ferrets: MEGENA network module composition, related to Figure 4
Genes (14): C9orf85, CEMIP, COG2, H6PD, HPS5, IGF2R, INPP4A, IREB2, MFN2, MRPS6, POR, SGTA, TRPC4AP, UBN1

Column: mmc6.xlsx-TableS5-Unnamed_203
Caption: with increased granularity. We performed MEGENA on the transcriptomic data corresponding to each sex (**Tables S5**)  Table S5. Female ferrets: MEGENA network module composition, related to Figure 4
Genes (237): AAMDC, ABRACL, ACAT2, ADAM17, ALG2, ALG5, ANKRD27, ANKRD34A, ANP32B, ARHGEF7, ARL4D, ARMC10, ATG7, ATP5F1A, ATP5MC3, BCAP29, BCKDHB, BCL7C, BEX3, BOLA3, BRAP, BTF3L4, BTG1, BUD23, C17orf58, C18orf21, C19orf44, C6orf120, CABLES2, CBX3, CCDC15, CFAP36, CFDP1, COMMD2, COMMD5, COQ5, CUTC, CWC27, DCTN3, DCTPP1, DDX10, DECR2, DENND2A, DERA, DGUOK, DLC1, DNAJC19, DNAJC21, DNAJC8, DSC1, DTD1, DTYMK, DVL3, EBNA1BP2, EEF1B2, EHD2, EIF2A, EIF3E, EIF3H, EIF3M, EIF4EBP2, ELOA, ELP4, EMD, ENOSF1, ETFB, EXOSC7, FABP4, FERMT1, G6PC3, GGA3, GJD4, GSK3A, GSTO1, GTF2E1, GTPBP2, HDDC3, HIBADH, HINT2, HMGB1, HSCB, HSD17B6, HSPA14, ING1, JAGN1, KATNA1, KDELR3, KDM2A, KDM5C, KLF12, LBHD1, LCTL, LDHB, LPP, LRRC24, LRRC43, LRRN4, LSM2, LSM4, LSM5, LSM8, MAU2, MDH1, MED12, MED18, MED19, METAP2, MIX23, MRPL11, MRPL16, MRPL22, MRPL28, MRPL35, MRPL44, MRPL9, MRPS14, MRPS16, MRPS7, MTFR1L, MTX2, MYOM2, NAA10, NDUFAB1, NDUFC1, NDUFS6, NME1, NMRK1, NPM1, NPM3, NUDT15, NUP210L, NUP54, OLA1, PBX3, PCBD1, PCCA, PCGF1, PDCL3, PDHB, PFDN4, PGAM2, PI4KB, PIBF1, PIN4, PIP4P1, POLE3, POLE4, POLR1F, POLR2H, POLR2I, POLR3GL, PP2D1, PPP1R7, PPP4R4, PRDX1, PSMA4, PSMB1, PSMB5, PSMB6, PSMD6, PSMD7, PTN, PTPRA, PTRH2, PTRHD1, RAB28, RAB3C, RBBP4, RBBP5, RCOR1, RDH14, RIDA, ROMO1, RPH3AL, RPL10A, RPL13A, RPL15, RPL19, RPL22L1, RPL24, RPL26, RPL27, RPL27A, RPL32, RPL36A-HNRNPH2, RPS11, RPS16, RPS17, RPS18, RPS19BP1, RPS23, RPS25, RPS27A, RPS27L, RPS3, RPS3A, RWDD1, SARNP, SCUBE2, SEC16A, SF3B5, SLBP, SLC12A3, SLC25A12, SLC44A3, SLC50A1, SMIM26, SNRPN, SNX2, SNX5, SRSF9, SSC5D, STK35, STX8, SUCLA2, TEC, TG, TMEM147, TMEM181, TMEM65, TOMM7, TRMT112, TSHZ2, VDAC2, WDR27, WDR86, XRCC5, XRN2, YIPF1, ZCCHC3, ZDHHC5, ZMAT1, ZNF135, ZNF239, ZNF277, ZNF32, ZSWIM8

Column: mmc6.xlsx-TableS5-Unnamed_204
Caption: with increased granularity. We performed MEGENA on the transcriptomic data corresponding to each sex (**Tables S5**)  Table S5. Female ferrets: MEGENA network module composition, related to Figure 4
Genes (73): ACADVL, ACBD6, ALDOC, CCDC22, CYP7A1, DCAF7, DCPS, DCUN1D4, DDX54, DRG2, EEF1G, EIF3D, EIF3I, EIF3L, EIF4B, EIF4H, EMC9, ERBIN, FASTKD4, GET3, ILF2, ILKAP, IRF8, KIN, LMAN2L, LRRC63, LRWD1, MAPK1IP1L, MPI, MRM1, MRM2, MRPL27, NGDN, NIPSNAP1, NME6, NOP53, OGFRL1, PARK7, PCIF1, PCK2, PHB1, PHB2, PIH1D1, PPM1G, PQBP1, PRMT1, PSMC5, PSMD13, PSMD3, PTDSS2, RBFA, RBM15B, RNASEL, RPL3, RPL7A, SEPHS2, SERGEF, SF3B4, SMG9, SPINT2, STX5, SURF1, TADA3, TBL3, TCF25, THNSL2, TOMM40, TP53, TRMT10A, VARS1, ZHX1, ZNF408, ZNF687

Column: mmc6.xlsx-TableS5-Unnamed_205
Caption: with increased granularity. We performed MEGENA on the transcriptomic data corresponding to each sex (**Tables S5**)  Table S5. Female ferrets: MEGENA network module composition, related to Figure 4
Genes (152): ACIN1, ACVR2A, AGA, AGO4, AKAP13, AKIP1, AMHR2, ANAPC16, APIP, APLF, ARID1A, ARIH1, ASXL2, ATF7, ATP10D, ATXN1L, ATXN7L1, ATXN7L3, BAZ2A, BMPR2, BRD4, BTBD7, BTBD8, CAMLG, CATSPER3, CBL, CCDC106, CCDC17, CCDC27, CDK6, CLCN5, CNOT6L, COMMD10, COQ7, CRAMP1, CREBBP, CRYL1, CYREN, DARS1, DENR, DIP2B, DIPK1B, DLD, DPY19L3, ELK4, EMSY, EP300, ERC1, EXOSC9, FAM168B, FH, GARRE1, GCNT7, GFUS, GLRX3, GPATCH8, GRPR, HARS2, HIVEP1, IAH1, IFT22, INO80D, IPMK, ITPA, KANSL3, KAT6A, KDM5A, KDM7A, KIZ, KLHDC10, KLHL7, KMT5B, KRTCAP2, LARP1, LCMT1, LCOR, MAP3K2, MAP3K9, MAP4, MARF1, MARK2, MED13L, MRPL13, MRPL3, MRPL37, MRPL43, MRPL45, MRPS27, MRRF, NAA50, NDUFV1, NR2C2, OGA, PAG1, PANK1, PANK2, PCCB, PCF11, PDCD2, PDE6D, PHC3, PHF21A, PKNOX1, PLEKHG5, POLR2G, POP7, PPA2, PRDM2, PVR, PYM1, R3HDM2, RAB35, RASAL2, RBM23, RC3H2, RFESD, RIOX2, RNF103, RNF111, RNF44, SAMD4A, SFR1, SIK3, SPEN, SPIRE2, SPMIP6, STK16, STMN2, SZRD1, TAOK1, TET3, THBS3, TNKS, TNRC6B, TRIM24, TRPS1, TTLL5, TUBA1A, UBP1, UBR4, UBR5, UNC119B, UPF1, USF3, USP24, WASF2, WDR70, WIPF2, ZBTB20, ZNF282, ZNF518B, ZNHIT3

Column: mmc6.xlsx-TableS5-Unnamed_206
Caption: with increased granularity. We performed MEGENA on the transcriptomic data corresponding to each sex (**Tables S5**)  Table S5. Female ferrets: MEGENA network module composition, related to Figure 4
Genes (75): AFF4, AKAP10, ARL6IP4, ARNT, ATP6V1G3, ATXN2, B4GALT5, BICRAL, BOD1L1, CACNA1B, CBX1, CCNT1, CDK12, CENPM, CNOT1, CNOT6, CPT1B, DDX17, DDX6, DRAP1, DYNC1I2, EID2B, EPB41L5, EPG5, EVA1B, EXTL3, FAM76B, FRYL, GABPB2, HELZ, HYPK, KMT2E, KPNA6, LPGAT1, MED13, MED14, MIA3, MICOS13, MRPL34, NCOA6, NF1, NT5DC3, OXLD1, PATL1, PBRM1, PCYT2, PDPK1, PEX7, PIN1, PIP5K1A, RALGAPB, RBM8A, RELCH, RGP1, RPRD2, RPS12, SERPINB6, SLC23A1, SMG7, SON, SPRING1, SPTY2D1, SYNRG, TBC1D5, THRAP3, TMEM138, TUBGCP4, TUSC2, UBE4A, UBN2, UBXN7, UGGT1, XRN1, ZNF428, ZNHIT1

Column: mmc6.xlsx-TableS5-Unnamed_207
Caption: with increased granularity. We performed MEGENA on the transcriptomic data corresponding to each sex (**Tables S5**)  Table S5. Female ferrets: MEGENA network module composition, related to Figure 4
Genes (62): AAK1, AHSA1, AIMP1, APEX1, CCT2, CCT4, CCT8, CEP104, COPS4, COPS5, CPSF6, CSTF3, DIPK1A, DOLPP1, DPY30, DTWD1, EIF2S1, FBXO10, FNBP1, FYCO1, GFM1, HSPA4, KGD4, KRT10, KSR1, LIN54, M1AP, MAGOH, MED10, MFSD8, MORF4L2, MRPL50, MRPS23, NAA20, NARS1, NUDCD2, NUTF2, PADI6, PLEKHG2, RARS1, RCN1, RFX1, RHNO1, RPA3, RPIA, RSL24D1, RSRC1, SFSWAP, SLC22A5, SLC25A32, SNRPF, SS18, SSBP1, SYCE1L, TIGD7, TMEM63B, TYW3, UBXN4, UCHL3, UTP11, WASHC3, ZMPSTE24

Column: mmc6.xlsx-TableS5-Unnamed_208
Caption: with increased granularity. We performed MEGENA on the transcriptomic data corresponding to each sex (**Tables S5**)  Table S5. Female ferrets: MEGENA network module composition, related to Figure 4
Genes (21): ACTR6, CETN3, DBT, DNAJC24, GTF2H5, LLPH, LYPLAL1, MED21, MRPL47, NDUFA5, NIPAL4, NLN, NUBPL, PATL2, PSMA3, PSMC6, RBIS, SF3B6, SLC30A6, TUBE1, TXNDC9

Column: mmc6.xlsx-TableS5-Unnamed_209
Caption: with increased granularity. We performed MEGENA on the transcriptomic data corresponding to each sex (**Tables S5**)  Table S5. Female ferrets: MEGENA network module composition, related to Figure 4
Genes (25): ACAT1, AKR1A1, ANKRD45, BCL7B, CHCHD6, CISD1, CYP2J2, DDX28, EIF4A1, EMP3, GRHPR, MCUB, METTL22, MOAP1, NANS, PPIB, PSMA7, PSMD14, RAN, RNASE4, RPN1, SACM1L, SCCPDH, UAP1, ZNF79

Column: mmc6.xlsx-TableS5-Unnamed_210
Caption: with increased granularity. We performed MEGENA on the transcriptomic data corresponding to each sex (**Tables S5**)  Table S5. Female ferrets: MEGENA network module composition, related to Figure 4
Genes (23): BCLAF1, BNIP3, CBLL1, CENPB, CREB1, CRELD1, DCP2, MLX, MSL2, NDUFA10, NELFE, NSMCE1, NUFIP2, PPTC7, PREPL, PTAR1, RC3H1, REST, RLF, TRAPPC2L, UBQLN2, YJU2B, YTHDC1

Column: mmc6.xlsx-TableS5-Unnamed_211
Caption: with increased granularity. We performed MEGENA on the transcriptomic data corresponding to each sex (**Tables S5**)  Table S5. Female ferrets: MEGENA network module composition, related to Figure 4
Genes (30): BTF3, C19orf53, CHCHD3, COMMD6, COX5A, CPPED1, CSTF1, DMAC1, HNRNPU, IKZF5, MED30, MICOS10, MRPL51, MRPL57, NAA38, NAXE, NDUFB10, NKRF, PARP6, PPM1L, RPL23, RPL35A, RPS29, SUDS3, TIMM13, TOMM22, UTP18, UXT, ZNF200, ZSCAN31

Column: mmc6.xlsx-TableS5-Unnamed_214
Caption: with increased granularity. We performed MEGENA on the transcriptomic data corresponding to each sex (**Tables S5**)  Table S5. Female ferrets: MEGENA network module composition, related to Figure 4
Genes (28): AFF1, AP1G1, ARL5B, CCNJ, DIAPH2, DTNB, EIF4G3, HPS3, KCNE3, KMT5A, MAN1A2, MARCHF1, MCTP2, MORN4, MRPS2, NOG, NT5C, OCRL, PIAS1, PPP1R15B, RAB12, RAB14, RNF38, SP1, SYNJ1, TRIP12, TRMT1L, ZMYND19

Column: mmc6.xlsx-TableS5-Unnamed_215
Caption: with increased granularity. We performed MEGENA on the transcriptomic data corresponding to each sex (**Tables S5**)  Table S5. Female ferrets: MEGENA network module composition, related to Figure 4
Genes (28): ATP6V1D, CCHCR1, CD58, CGN, DERL1, DGCR8, EIF4EBP1, GGH, GPATCH1, GPD1, HAUS7, IMPA2, IRAK3, LACTB, LEPR, LYSMD2, METTL9, MYORG, NVL, PCOLCE, PLEKHA7, PNPO, RPS6KC1, SMS, TMEM50B, TXN, ZMYND11, ZNF620

Column: mmc6.xlsx-TableS5-Unnamed_216
Caption: with increased granularity. We performed MEGENA on the transcriptomic data corresponding to each sex (**Tables S5**)  Table S5. Female ferrets: MEGENA network module composition, related to Figure 4
Genes (65): AAR2, AGBL2, ALDH18A1, ANKRD50, AP5S1, APEH, ATF6B, AZGP1, AZIN1, CAMK2B, CC2D1B, CHURC1-FNTB, CLEC12A, COG5, CPEB2, CSGALNACT2, CTSS, CYB5R4, DAAM2, DMAP1, DUSP4, DYRK2, EEIG1, EEIG2, EIF2D, FBXL5, FCHO2, FGFR4, GLRX, GLT8D2, HGSNAT, INTS1, L3MBTL2, LY96, MAB21L3, MED24, MMS19, NAMPT, NFKBIZ, OGG1, OSBPL7, OSGIN2, PALM3, PIAS3, PICALM, PRUNE1, RAB8B, RAP2C, RB1CC1, RBM47, RDX, RNF146, SAR1B, SERINC4, SLC25A42, SNX10, STK17B, TBC1D23, TMEM120B, TMEM87A, TMUB1, TSHZ1, UBE2D1, VARS2, ZFP28

Column: mmc6.xlsx-TableS5-Unnamed_217
Caption: with increased granularity. We performed MEGENA on the transcriptomic data corresponding to each sex (**Tables S5**)  Table S5. Female ferrets: MEGENA network module composition, related to Figure 4
Genes (29): AFTPH, BACH1, BCL10, BRI3, CDH3, CRK, CYRIA, DIS3L2, DNMT3A, FGD1, GDI2, GPR141, HADHA, IGSF6, IL34, KIF16B, LYRM1, NONO, RBPMS, RCCD1, SKAP2, SLC35A5, TARS2, TTC39B, TXNRD2, WDFY2, WTAP, ZNF76, ZSCAN25

Column: mmc6.xlsx-TableS5-Unnamed_218
Caption: with increased granularity. We performed MEGENA on the transcriptomic data corresponding to each sex (**Tables S5**)  Table S5. Female ferrets: MEGENA network module composition, related to Figure 4
Genes (9): CSNK1A1, CTU2, KRI1, RABEP1, RAD23B, RXRB, SLC30A7, TMED7, ZC2HC1A

Column: mmc6.xlsx-TableS5-Unnamed_219
Caption: with increased granularity. We performed MEGENA on the transcriptomic data corresponding to each sex (**Tables S5**)  Table S5. Female ferrets: MEGENA network module composition, related to Figure 4
Genes (12): AK7, GRAPL, ICAM2, IMP4, ORAI1, PACSIN1, PRPF19, RHPN2, RUVBL2, SEPTIN6, TEF, ZBTB12

Column: mmc6.xlsx-TableS5-Unnamed_220
Caption: with increased granularity. We performed MEGENA on the transcriptomic data corresponding to each sex (**Tables S5**)  Table S5. Female ferrets: MEGENA network module composition, related to Figure 4
Genes (44): ADCY3, ADNP2, ATP8B2, BCAS2, C5orf34, CDK5RAP2, CLP1, CPLANE2, CYRIB, DVL2, ERGIC2, FHIP2B, GEMIN4, HACD1, IRGQ, KDM5B, LSM6, MAB21L1, MAVS, MMADHC, MYO1C, OSTC, PC, PKD2L1, POMT2, PSMA6, RAB1A, RAD9A, S1PR1, SAP30, SH3BGRL, SLC31A1, SMNDC1, SV2A, TM9SF2, TMEM50A, TMX1, TOR2A, TULP3, WDR37, YAP1, ZNF3, ZNF584, ZNF875

Column: mmc6.xlsx-TableS5-Unnamed_221
Caption: with increased granularity. We performed MEGENA on the transcriptomic data corresponding to each sex (**Tables S5**)  Table S5. Female ferrets: MEGENA network module composition, related to Figure 4
Genes (29): ABCF3, ACRBP, ANKLE2, ANKS3, CDK16, CLK2, FOXRED1, GOLPH3L, GRIK5, GTF2E2, JADE1, LNX2, MADD, NUP85, PAXIP1, PGAP3, PLA2G6, PLXNB1, POGLUT3, POMT1, SKIC2, STS, SYT17, TIE1, TMEM128, TRIP13, VANGL2, VPS16, ZNF500

Column: mmc6.xlsx-TableS5-Unnamed_222
Caption: with increased granularity. We performed MEGENA on the transcriptomic data corresponding to each sex (**Tables S5**)  Table S5. Female ferrets: MEGENA network module composition, related to Figure 4
Genes (22): ACAP2, ALG14, ANKRA2, BRD9, CDK9, DCPH1, DPY19L4, EXOC1, FAM135A, FOXN2, FRS2, PPIG, PRPF31, RASA2, REEP3, SH3GL1, SNX13, STAM2, STX7, UBE2V2, WAC, YIPF6

Column: mmc6.xlsx-TableS5-Unnamed_223
Caption: with increased granularity. We performed MEGENA on the transcriptomic data corresponding to each sex (**Tables S5**)  Table S5. Female ferrets: MEGENA network module composition, related to Figure 4
Genes (38): ADSS2, C5orf15, CEP95, CLPX, CNEP1R1, CUL4B, CUL5, DPP8, GCC2, HCCS, HS6ST1, IBA57, IPO8, KIFC2, KLRF1, KPNA3, NAPG, NIPA2, NME7, PAPOLA, PPIP5K2, PPP2CB, RAB11FIP3, RAP1B, RNF40, SEC24A, SEC63, SLC35B3, SLC38A6, TKFC, TM9SF3, TMED2, TMEM135, TRAM1, TWF1, USP11, USP33, ZDHHC20

Column: mmc6.xlsx-TableS5-Unnamed_224
Caption: with increased granularity. We performed MEGENA on the transcriptomic data corresponding to each sex (**Tables S5**)  Table S5. Female ferrets: MEGENA network module composition, related to Figure 4
Genes (23): ACP6, AGAP2, CDCA4, CDIN1, CFAP58, CLEC2B, DENND6A, EFR3A, FAM3C, FRS3, GABBR1, GPR18, INCENP, LRRC14, ME2, NR3C2, NUDT14, PRXL2C, PTPRS, SPOP, STKLD1, SYTL1, TLR1

Column: mmc6.xlsx-TableS5-Unnamed_225
Caption: with increased granularity. We performed MEGENA on the transcriptomic data corresponding to each sex (**Tables S5**)  Table S5. Female ferrets: MEGENA network module composition, related to Figure 4
Genes (31): ANKRD49, ATP11C, ATP7A, ATXN10, AVPI1, CCM2, CEP164, CHAF1A, CRADD, CYP2S1, D2HGDH, DNAJB9, ENKUR, GALNT12, IFT27, IGFLR1, LIG1, MFAP3, OTULINL, P3H1, RAD51D, RFWD3, RNF145, RPAIN, SAMD8, SPRTN, SPSB3, STRN3, THAP5, TMEM214, TMEM53

Column: mmc6.xlsx-TableS5-Unnamed_226
Caption: with increased granularity. We performed MEGENA on the transcriptomic data corresponding to each sex (**Tables S5**)  Table S5. Female ferrets: MEGENA network module composition, related to Figure 4
Genes (44): ABCF1, ADGRL1, ADPRS, AKAP8, ANKRD10, ATG16L1, BYSL, CACNA2D2, CCDC102B, EARS2, EFCAB12, EIF2B5, ENOPH1, EXOSC10, FAM219B, FOCAD, FTSJ3, GEMIN5, GSTZ1, HAS3, ING5, ITFG2, MAP3K4, MORC2, MRAP, MSANTD4, NOL9, NR6A1, NUBP2, PARP1, PDCD11, POLR1C, PUS7, QDPR, RNF34, RPUSD4, RTF1, SART3, SF3B3, SPOUT1, TRAP1, TSPOAP1, URB2, ZDHHC23

Column: mmc6.xlsx-TableS5-Unnamed_227
Caption: with increased granularity. We performed MEGENA on the transcriptomic data corresponding to each sex (**Tables S5**)  Table S5. Female ferrets: MEGENA network module composition, related to Figure 4
Genes (23): AARSD1, ABCF2, ALDH4A1, AMZ2, CCDC124, CCDC71, CD53, DDX41, ECT2, GOT1, KLC4, KLHL38, MRPS18A, POLR2D, PPP2R1A, RHOBTB2, SEC13, SF3B2, SLC15A4, SPAG4, TFIP11, VCP, WDR24

Column: mmc6.xlsx-TableS5-Unnamed_228
Caption: with increased granularity. We performed MEGENA on the transcriptomic data corresponding to each sex (**Tables S5**)  Table S5. Female ferrets: MEGENA network module composition, related to Figure 4
Genes (8): CLPB, CTPS1, DNMT1, FAM120A, POFUT1, SSRP1, YPEL5, ZNF609

Column: mmc6.xlsx-TableS5-Unnamed_229
Caption: with increased granularity. We performed MEGENA on the transcriptomic data corresponding to each sex (**Tables S5**)  Table S5. Female ferrets: MEGENA network module composition, related to Figure 4
Genes (15): ACOT7, ARHGAP25, BFSP2, CAMK1, CD180, CD37, COQ8A, DAPK2, FBP1, GPRC5C, KLHL22, RRP12, SPSB2, TNNI2, ZRANB1

Column: mmc6.xlsx-TableS5-Unnamed_230
Caption: with increased granularity. We performed MEGENA on the transcriptomic data corresponding to each sex (**Tables S5**)  Table S5. Female ferrets: MEGENA network module composition, related to Figure 4
Genes (15): CCDC83, DDX49, DENND4A, DHPS, DHX37, ELAC2, FARSA, GRWD1, KIAA0753, MYBBP1A, PCYOX1, POLR3E, PRMT6, RRP9, SNED1

Column: mmc6.xlsx-TableS5-Unnamed_231
Caption: with increased granularity. We performed MEGENA on the transcriptomic data corresponding to each sex (**Tables S5**)  Table S5. Female ferrets: MEGENA network module composition, related to Figure 4
Genes (23): ATP13A3, GET4, GPCPD1, HIF1A, IL4R, INTS5, ITGAV, LCN12, NIPBL, PCGF2, PDLIM5, PLA2G7, PPP1R12A, PPP2R5A, PTPRC, ROCK1, SLC35A3, ST8SIA4, STAG2, USP21, WASHC4, ZDHHC13, ZSCAN23

Column: mmc6.xlsx-TableS5-Unnamed_232
Caption: with increased granularity. We performed MEGENA on the transcriptomic data corresponding to each sex (**Tables S5**)  Table S5. Female ferrets: MEGENA network module composition, related to Figure 4
Genes (9): CCNT2, MED23, MTMR7, POLG2, SAP30L, TARDBP, TMEM203, ZCCHC8, ZFC3H1

Column: mmc6.xlsx-TableS5-Unnamed_233
Caption: with increased granularity. We performed MEGENA on the transcriptomic data corresponding to each sex (**Tables S5**)  Table S5. Female ferrets: MEGENA network module composition, related to Figure 4
Genes (9): ANKRD12, ARID4A, FBXO38, KRAS, PUM2, TEX14, THOC2, TMEM87B, VEZF1

Column: mmc6.xlsx-TableS5-Unnamed_234
Caption: with increased granularity. We performed MEGENA on the transcriptomic data corresponding to each sex (**Tables S5**)  Table S5. Female ferrets: MEGENA network module composition, related to Figure 4
Genes (12): AAMP, ABHD12B, ASB8, CCDC167, CNPY4, EIF2B2, ENTR1, FAM8A1, NGRN, ZFTRAF1, ZNF264, ZNF394

Column: mmc6.xlsx-TableS5-Unnamed_235
Caption: with increased granularity. We performed MEGENA on the transcriptomic data corresponding to each sex (**Tables S5**)  Table S5. Female ferrets: MEGENA network module composition, related to Figure 4
Genes (11): ACADM, ETV3, GINM1, ITFG1, LDHA, MICU2, NDUFV2, PIGK, PSMB7, PTPN2, ZDHHC6

Column: mmc6.xlsx-TableS5-Unnamed_236
Caption: with increased granularity. We performed MEGENA on the transcriptomic data corresponding to each sex (**Tables S5**)  Table S5. Female ferrets: MEGENA network module composition, related to Figure 4
Genes (11): ATP5F1C, CFAP210, DNAJC7, ERLEC1, NDUFA12, SEC11A, SEC11C, SMIM15, SRP14, SSR3, UFM1

Column: mmc6.xlsx-TableS5-Unnamed_237
Caption: with increased granularity. We performed MEGENA on the transcriptomic data corresponding to each sex (**Tables S5**)  Table S5. Female ferrets: MEGENA network module composition, related to Figure 4
Genes (107): ABCG4, ACVRL1, AIFM2, APBA3, ARHGAP21, ASAP3, ASIC1, ATP13A2, BPI, BRCA1, BTD, BTG2, C1QB, C1QC, CCDC141, CDKN1B, CENPH, CERCAM, CES2, CHD5, CITED2, CLCN7, CLMP, CMSS1, COL27A1, CPVL, CREB3, DHRS11, DNAH7, DOCK1, DUSP18, EFS, ELOVL1, EMC4, EZH2, FAM171A1, FILIP1L, FN1, FZD4, HEXB, HNRNPAB, HTR7, IMMP2L, L3MBTL4, LEPROTL1, LRP8, M6PR, MACROH2A1, MAL, MAP3K11, MATCAP2, MATK, MGAT3, MGAT5B, MITF, MPEG1, MRAS, MRPS11, MYL11, NACC2, NAGK, NAV1, NOD1, NR1H3, OLFM1, PDE8B, PDS5B, PITPNA, PLRG1, PLXNA4, PM20D2, PPARGC1B, PPIF, PTPRO, PYCARD, RAB31, RNF217, RRAS, RREB1, RYR1, SASH1, SDHA, SERBP1, SESTD1, SLC11A1, SLC37A2, SLC66A1, SMPDL3A, SNRNP40, SNX33, SPINT1, ST3GAL5, SWSAP1, SYNDIG1L, TCF7L2, THBD, TMEM263, TMEM37, TPP1, TRIO, TTLL8, USP48, YIF1A, ZFHX3, ZKSCAN5, ZNF385A, ZNF583

Column: mmc6.xlsx-TableS5-Unnamed_238
Caption: with increased granularity. We performed MEGENA on the transcriptomic data corresponding to each sex (**Tables S5**)  Table S5. Female ferrets: MEGENA network module composition, related to Figure 4
Genes (126): ABR, ACVR1B, ADAP1, ADSL, AMPD3, ARF3, ARL8A, ARMCX6, ATP2C2, ATP6V0D1, BCCIP, BCKDK, CA11, CEBPZ, CERS4, CHP1, CNDP2, CPN1, DBNDD2, DEDD, DGLUCY, DLST, DNASE1L1, DOLK, EIF2AK2, EIF3J, EMILIN2, ENO1, EPCAM, EXOC4, F13A1, FAM133B, FARSB, FPGT, GEMIN2, GNPAT, GSR, HFE, HMGN1, HOXB6, HS1BP3, INPP5K, IRF4, ITPKC, LAPTM5, LATS2, LCMT2, LMAN2, LMTK2, LRRC25, MFNG, MGME1, MICALL2, MIF4GD, MLLT11, MMUT, MOB3B, MPHOSPH10, MSI2, MTF2, MYBL1, NAP1L2, NAP1L3, NDUFAF1, NFATC2IP, NID1, NOP58, NR1D2, NR1I3, NSMCE4A, NUFIP1, ORC5, OSGEP, PADI2, PCYT1A, PDZD8, PFKFB3, PGK1, PLOD1, PNKD, POC5, POP5, PPFIBP2, PRKAR2B, PRR13, PSAP, PXDC1, PYGO1, RAB1B, RASSF4, RIT1, SANBR, SCAMP2, SETD9, SIRT2, SLC16A13, SLC25A44, SLC43A2, SOCS5, SQLE, SRD5A3, SRFBP1, SRPK2, SRSF3, SRSF6, TBC1D2, TLCD3A, TMEM156, TMEM177, TMEM179B, TMOD3, TRAPPC6B, TTC21A, TTLL11, TULP4, VLDLR, ZBED5, ZBTB34, ZEB2, ZFP82, ZNF215, ZNF329, ZNF527, ZNF569, ZNF570, ZNF846
